Paper: PMC13510515
Source: Rummagene, which extracts columns of genes from supplementary tables. Genes are given as human symbols even where the study used another organism, and not in the table's order.

Column: v1.xml-Table_2-Gene
Genes (10): LHFPL5, SMAD3, CARD9, CUZD1, FCRL5, DNAH2, TADA1, PBX1, DAG1, FARP1
